Paper: PMC7131892 (part 56 of 222)
Gene lists read by software from the paper's tables and supplementary files (Rummagene). Names were converted to human gene symbols, whatever the organism studied; row order is not kept.

Column: NIHMS1554664-supplement-Sup_DataSet_5.xlsx-GO_MS-Unnamed_28
Caption: top of the list by performing an incremental enrichment analysis (Methods, see Supplementary Data 4–**5**)  Supplementary Data 5 Gene ontologies of brain disorder risk genes based on cMAGMA
Genes (202): ABHD13, ABHD14A-ACY1, ADRA2C, AKR1C3, ALDH1A3, ALX4, APAF1, APCS, APP, ARID4A, ATP1B3, ATP6V0D1, BIN1, BMP10, BMP4, BNIP3L, C10orf90, C1QBP, CALM3, CALR3, CAMK2D, CASP9, CAV1, CBX8, CCL11, CCL2, CCP110, CCSAP, CDK4, CEACAM5, CHRNA3, CLDN16, COX14, CR2, CSK, CTNNB1, CTSB, CUL7, CX3CR1, CXCL1, CXCR5, CYFIP2, CYP1A2, CYP27B1, CYP4F2, DAPP1, DBH, DCTN5, DHX8, DIAPH1, DRD1, EDN1, EIF5A, ELAVL3, ERBB4, ERCC2, ESRP2, EZH2, FEM1B, FGF19, FGF21, FGF6, FGFR2, GABARAP, GART, GATA3, GCLM, GHRH, GHRHR, GJA1, GLB1, GNA13, GRAP2, GTF2H1, HAS2, HES1, HEY2, HOMER1, HOXC9, IFNG, IGF2BP2, IKZF1, IL12B, IL15, IMP4, IMPA2, INPP5B, JAK1, KDM8, LBH, LGR4, LPAR1, LRIG2, LYN, MALL, MAPK1, MARS1, MEF2D, MEGF8, MGRN1, MPV17L, MRPL3, MRPL43, MTRR, MYBPC2, MYC, MYL2, MYO9A, NCOA1, NCOA3, NCOA7, NLK, NOD1, NOP53, NOS1, NOS3, NOSIP, NPTN, NRP1, OGN, OR5B2, P2RX6, PARK7, PARP10, PDCD11, PDCD4, PDE6H, PEX1, PEX13, PFKP, PHGDH, PIK3CD, PIP5K1B, PLA2G4B, PNPLA2, POLR2I, POLR3D, PPARA, PPARG, PPL, PPP1R13L, PRDX6, PRKCE, PSMA2, PSMC3, PSMC5, PTGS2, PTPN22, RAB27B, RAB3GAP1, RAPGEF3, RASA3, RASSF1, RBFOX2, REST, RNF4, RPS6, RUVBL1, SAT2, SERPINB9, SIN3B, SIRT2, SKI, SLC17A7, SLC1A1, SLC22A12, SLC22A24, SLC27A5, SLC32A1, SLC6A12, SLC9A1, SMARCD3, SNX3, SQSTM1, SREBF1, SREBF2, STON1-GTF2A1L, SULT1A3, SYVN1, TACR3, TARS2, TCF21, TFAP2C, TLR4, TLR9, TNC, TNK2, TP73, TPR, TRPV1, TTR, TYR, TYRO3, UNC5B, UVRAG, VDR, VEGFA, XYLT1, ZC3H12A, ZFHX3, ZFYVE26, ZNF274

Column: NIHMS1554664-supplement-Sup_DataSet_5.xlsx-GO_MS-Unnamed_29
Caption: top of the list by performing an incremental enrichment analysis (Methods, see Supplementary Data 4–**5**)  Supplementary Data 5 Gene ontologies of brain disorder risk genes based on cMAGMA
Genes (187): ACSL6, ACVR1, ADCK1, ADD1, AGO2, AHR, AKR1B10, ALDOA, ALKBH4, ANGPT1, ANK2, AP2S1, APBA1, APP, AQP4, ARHGAP42, ATG5, ATP2B1, BEND3, BLOC1S4, BMPR1A, C12orf57, C1QBP, C3AR1, CACNA1A, CALB1, CAV1, CBX4, CCL13, CCL8, CCR5, CCT7, CD27, CD28, CDC20, CDH4, CDK5, CHFR, CLCNKA, CNGA1, COA4, CPEB1, CRMP1, CRYBA1, CST3, CTNNA1, CX3CR1, CXCL12, DGAT1, DMPK, DNAH11, DNMT3B, DTX1, DYNLT4, EFNA3, ELL, ENGASE, ERCC2, ESR1, EXOSC7, FMO2, FOXC1, FOXF1, FTCD, FUT7, GAB1, GHR, GHRH, GNA13, GNAI2, GTF2H3, GUSB, HARS1, HCN3, HDAC9, HEY1, HRG, HSPA5, HYAL1, ID4, IGSF9B, IL12A, IL5, IL6, IQGAP1, JMJD6, KCNH4, KDM4D, KIF2A, KLHL14, MALT1, MAPK3, MGST2, MMP10, MMP8, MRPL19, MTMR4, MYOD1, NAGPA, NAV3, NDUFA8, NECAP2, NFKB1, NLGN1, NRP1, NTF3, OR9I1, P2RY6, PARK7, PEA15, PIAS1, PINK1, PKM, PLAA, PLS1, POLR2I, POLR3C, POR, PPARA, PRKCE, PRKDC, PSEN1, PSMD1, PSMD3, PTK2B, PTPRH, PXN, QRSL1, RAB11A, RAB3A, RANBP1, RARS2, RASAL3, RB1, RC3H2, RDX, RFXANK, ROR1, RORC, RPS14, RPS6KA2, RPS6KA4, RUVBL2, SACM1L, SFRP4, SH3BP1, SHC1, SLC22A12, SLC22A6, SLC8A3, SLC9A1, SLITRK6, SMG6, SNCA, SOCS2, SOD1, SQSTM1, SRI, SRSF6, STAM2, TBC1D24, TCF3, TCF7, TFAP4, TFR2, TGFB1, TIGAR, TMEM120B, TMEM150B, TMEM237, TNFSF13B, TOE1, TOMM40, TTN, TYMP, UTP23, VDR, VEGFB, WASF3, WBP2, WFS1, WNT5A, XDH, XRCC5, YWHAH, ZC3HAV1, ZFAT

Column: NIHMS1554664-supplement-Sup_DataSet_5.xlsx-GO_MS-Unnamed_30
Caption: top of the list by performing an incremental enrichment analysis (Methods, see Supplementary Data 4–**5**)  Supplementary Data 5 Gene ontologies of brain disorder risk genes based on cMAGMA
Genes (181): A2M, AASDH, ACVR1C, ADCY5, ADH4, AKR1C3, APEX1, ARID2, ATF2, BCL2L1, BCR, BIRC2, BMP4, BRAF, BRF1, BYSL, C1QBP, CA9, CACNA1D, CACNG8, CADPS2, CCAR2, CD27, CD3G, CDK9, CDKN2A, CEBPA, CEP152, CEP89, CHMP3, CHP1, CHRNA2, CLASP1, CNGA1, CNGA3, CNOT1, COA5, COL1A1, CORO1A, CRHR1, CST9, CTDP1, CTH, CTSC, CX3CR1, CXCL8, CYP7B1, DAZAP1, DCAF13, DHX29, DHX58, DND1, DNMT3L, DRD3, EBF2, EGFR, EHMT1, ELL, ENG, ERBB4, ESR1, EXOSC3, FARSA, FBXO31, FBXW11, FGF6, FKBP1A, FMO5, GAB1, GCK, GIPC1, GRAP2, GREM1, GRIN2B, GRK2, HES1, HK2, HNRNPC, HSPA5, IDE, ILK, INSL6, ITGB3, ITPR1, JAK3, KDM1B, KLK6, KMO, LAMP1, LRP6, LTBP4, MACROH2A2, MAEL, MAPT, MICAL1, MIPEP, MLH1, MRPL37, MSH6, MYH7, NCOR1, NPPB, NSUN2, OR9G4, P2RY1, PARP2, PAX2, PDCD11, PDE4D, PEX2, PGR, PHF21A, PIP5K1C, PKN2, PLEK2, PLXNC1, POLB, POLR1D, POLR2C, PPP2R1A, PPP3CB, PRDM1, PRKAB1, PRKACA, PRKCI, PRLR, PRR5, PSEN2, PSMD11, PSMD2, PTGS1, PTPN1, PTPRC, PTPRT, PTPRZ1, RAB3A, RAB3GAP1, REEP1, RERG, RGS1, RIN3, RNF139, RPS6KB1, RYR3, SALL1, SHANK1, SIRT2, SLC22A6, SLC25A32, SLC6A3, SLC8A2, SLC9A1, SLCO6A1, SNCA, SORBS3, SPAM1, SRP9, ST6GALNAC3, SUPT16H, TACR1, TCF21, TIMM17A, TLE2, TNFRSF11A, TNIP3, TP63, TP73, TPH1, TPO, TRAT1, TRIM37, TSG101, USP28, VAMP3, VMA22, VPS18, WDR19, WNT8A, ZBTB14, ZBTB7B, ZC3H12A

Column: NIHMS1554664-supplement-Sup_DataSet_5.xlsx-GO_MS-Unnamed_31
Caption: top of the list by performing an incremental enrichment analysis (Methods, see Supplementary Data 4–**5**)  Supplementary Data 5 Gene ontologies of brain disorder risk genes based on cMAGMA
Genes (179): ABI1, ACVR1C, ADRA1A, AFAP1L2, AKR1C4, ALKBH3, AMBRA1, ANXA7, AP1S1, AP5M1, AQP1, ASTN1, ATF2, ATP2A2, ATP6V1B1, AZIN2, BBS2, BCAR1, BMS1, C1QBP, CALB1, CASQ1, CAT, CAV2, CCL11, CCL22, CCNC, CD86, CDC45, CDK5RAP3, CECR2, CFAP410, CLN3, CNBD2, COA3, CORO1A, CPB2, CPLANE1, CPN1, CPSF1, CSF2RB, CST6, CTBP1, CTLA4, CTSH, CXCL8, CYP11B2, CYP20A1, CYP26A1, CYP2E1, DCAF1, DCAF13, DDAH1, DNM2, DUSP12, DYRK1A, DYRK3, EGFR, ENTPD4, EPN2, ERC1, ESRP2, EXOC8, EXOSC5, EZH2, EZR, FGF10, FLT3, FOLR2, GATA3, GLG1, GLS2, GNRH1, GRHPR, GTSE1, HDAC11, HNRNPR, HNRNPU, HOXA5, IARS1, IFNAR1, IL2, IL21R, IL23A, IL7R, INS, INSL4, INTS2, ITGB3, KCNAB2, KIF2A, KLF15, KRT8, LCK, LIMA1, LNPEP, MAN1B1, MAP3K5, MED28, MLH1, MRPS15, MRPS35, MTF2, NAB2, NEDD4L, NF1, NR2C1, NR3C1, NUDT5, OR5AR1, OVOL2, OXT, P2RX5, PAIP2, PARK7, PARS2, PAX5, PCDHGA1, PDLIM1, PEX11A, PIK3C3, POFUT2, PPARGC1A, PPP3CB, PRIM1, PRKAA1, PRKAR1A, PRKCI, PRPF4, PRRT2, PSAP, PSMD13, PTK2B, PTPN18, RAB5C, RAI14, RARG, RELA, REST, RND2, RNF207, RPS6KB1, SCARB1, SEMG2, SFMBT2, SHANK2, SIRT1, SLC25A11, SLC36A1, SLCO6A1, SLK, SMARCB1, SMARCD1, SNX16, SOS1, SRC, STK11, STRN4, SUMO1, TBX15, TBX6, TEAD2, TF, TFB1M, THBS3, TIMM10, TMEM38B, TMPRSS6, TRIP12, TUBA1B, TUBB4A, UGGT1, VAT1, WFS1, XIRP2, YBX3, ZBTB7B, ZC3H12A, ZNHIT6

Column: NIHMS1554664-supplement-Sup_DataSet_5.xlsx-GO_MS-Unnamed_32
Caption: top of the list by performing an incremental enrichment analysis (Methods, see Supplementary Data 4–**5**)  Supplementary Data 5 Gene ontologies of brain disorder risk genes based on cMAGMA
Genes (174): A2M, AACS, ABCD2, ACOT7, ADCY7, ADD2, AFM, AMBRA1, APBA1, ARTN, ATP9A, BAIAP2, BCAR1, BCL10, BFSP1, BHLHE41, BMAL1, BMPR1A, BST1, CALM3, CAT, CCL17, CCL7, CCND3, CD3D, CFAP36, CHERP, CLNS1A, COL11A1, COPS5, CSK, CSN3, CXCR6, CYP2J2, CYP4F2, DDX54, DEFA1B, DLL1, DNAJB5, DNM2, DUOX1, EDN1, EEF2K, EIF4G2, EPC1, EZR, FASLG, FBXW11, FGB, FLVCR2, GABARAPL2, GATA3, GFAP, GM2A, GPR35, GRIN1, GTF3C1, HAX1, HCK, HCN1, HNRNPU, HR, HSP90AB1, HTT, IFNG, IRS2, KCNK16, KCNQ1, KMO, KRT15, KRT36, LDLRAP1, LEP, LEPROTL1, LIMD1, MACROH2A2, MADD, MAN2A2, MAPK9, MARK2, MARS1, MARS2, MED13, MEFV, METTL16, MKKS, MMP3, MRPS14, MRPS24, MTMR2, MTOR, MVK, MYO15A, MZF1, NEUROD1, NLN, NMU, NOG, NOL6, NPAS2, NPHS2, NPPB, NRP2, NTN1, NUS1, OAZ3, OR5AP2, PATZ1, PCBD1, PCDHGC3, PDE1B, PEX5, PFKFB3, PKD2, PLA2G1B, POLB, POLR2J2, PPARGC1A, PPP1R9B, PPP2R1A, PPP2R2A, PRKCQ, PRLR, PRMT2, PRTN3, PSMD12, PSMD9, PTK2B, PTPRC, RAPSN, RECQL5, RGS2, RNF168, RPS6KB1, RTN4, SAP30L, SASH1, SCGB1A1, SCN1A, SEMG1, SFRP1, SH3TC2, SHE, SIRT3, SKAP1, SLC16A6, SLC6A4, SLCO1B3-SLCO1B7, SMARCB1, SOX30, SSH1, ST3GAL4, STAT3, STMN2, SYNPO2, TBP, TBX5, TERT, TFAP2C, TGFB2, THY1, TNRC6C, TP53BP1, TRAF2, TRIOBP, TSR1, UBAP2L, UBE2B, UQCR10, VASH1, VIPR1, WNT10B, ZBTB14, ZBTB7B

Column: NIHMS1554664-supplement-Sup_DataSet_5.xlsx-GO_MS-Unnamed_33
Caption: top of the list by performing an incremental enrichment analysis (Methods, see Supplementary Data 4–**5**)  Supplementary Data 5 Gene ontologies of brain disorder risk genes based on cMAGMA
Genes (168): ACTN4, ACVR1, ADAM28, ADCY5, AKAP13, ALDOA, ANK2, AQP8, ASPM, ATP1B2, BAMBI, BIRC2, CALM3, CAPRIN2, CAT, CAV3, CAVIN3, CBFB, CCNB1, CCR8, CD276, CD34, CDK1, CDK13, CDK5R1, CENPM, CEP41, CFAP20, CHCHD5, CHRNB4, CLEC16A, CNGB3, CNOT4, CPXM2, CRCP, CSK, CYBA, CYP2D6, CYP4F12, DAG1, DAZAP1, DENND1A, DENND3, DLG1, ELP4, EOMES, EREG, ESR1, ESRP1, FASLG, FGF6, FOLR1, FOXB1, GLI1, GPER1, GRHL1, GRIN1, HARS1, HERPUD1, HOOK2, HOXA9, HSP90AA1, IAPP, IDH1, IL12B, IL7R, INS, INSR, KCNE3, KCNK6, KEAP1, KIF22, KRT18, LDLR, LIMD1, LSM11, LYRM7, LZTS3, MAN1A2, MC3R, MICAL1, MMP1, MPV17L, MRPS7, MSX2, MT3, MYH7, MYO3B, NACC2, NCBP2, NCSTN, NDUFAF1, NETO1, NOD2, NRG1, NSD1, NSD2, OPRK1, OR8J1, PARK7, PATZ1, PCDHGC5, PCGF6, PDE7B, PHB1, PICALM, PICK1, PIEZO1, PIK3CA, PIP5K1C, PKN1, PKP2, POLG2, PPARD, PPP1R9B, PRKAA2, PRKAR2A, PSMD9, PTPN4, PXMP2, RASAL3, RELA, RFX2, RIOX2, RPS7, RPSA, RXRA, SARDH, SART3, SCD, SEMA5B, SH3GL1, SHANK3, SLC11A2, SLC19A1, SLC6A4, SLC7A11, SLCO1B3-SLCO1B7, SMARCB1, SMARCD1, SOD3, SOX10, SYT6, TAB2, TDO2, TECTA, TFCP2L1, TFEB, TGFB1, TH, TIMM29, TMEM65, TMEM67, TNIP1, TNNI3K, TRAF2, TRIM32, TSHZ3, TUBB4A, TUBGCP3, UBE3A, VPS16, VPS4B, WFS1, WNT5A, WNT8A, XCR1, ZFP36

Column: NIHMS1554664-supplement-Sup_DataSet_5.xlsx-GO_MS-Unnamed_34
Caption: top of the list by performing an incremental enrichment analysis (Methods, see Supplementary Data 4–**5**)  Supplementary Data 5 Gene ontologies of brain disorder risk genes based on cMAGMA
Genes (163): AARSD1, ABAT, ACMSD, ACVR1, ADRA1A, AIFM2, ANGPTL8, ANK3, AQP9, ARFGEF2, ARHGAP1, ATG2B, B9D1, BAIAP2, BCR, BMP4, CABIN1, CACNA1A, CAT, CBLC, CCN2, CCNB1, CD28, CELF3, CHD8, CNOT1, CNP, COL13A1, COPA, COX20, CUL1, CXCR5, CYLD, CYP19A1, CYP27B1, DBH, DYRK1B, ECE1, EFTUD2, EGR2, ELL2, EPN1, ERBIN, F2R, FARSA, FERMT1, FGF3, FGFR2, FKBP1A, FLT3, FOLR1, GABRP, GPR35, GTF2H1, HCN2, HEY2, HIF1A, HRC, HSP90AB1, HSPD1, HYAL2, IAPP, IFNG, IGSF22, IL12B, IL7, IMP3, ING2, ITLN1, JMJD1C, KAT2A, KCNN1, KLK6, LAMB2, LTBR, MAPK14, MAPK7, MCOLN3, MMP19, MRPS26, MYL2, MYO3A, NDC80, NDE1, NKX2-5, NLK, NOTCH3, NR1D1, NRIP1, NRP1, NUDT4, OGA, OR5B3, OTUB1, OXCT1, PANK2, PARK7, PCDHGC4, PDGFB, PDPR, PEX14, PGLYRP2, PIK3R2, PINK1, PITX2, PLEKHG1, PLOD2, PNRC1, POLR2M, PPARD, PPARGC1A, PPP1R12A, PRKAR1B, PRKCB, PRKD2, PRL, PSMD14, PTGER2, PTGES, PTK2B, PTPN23, RAB4A, RASAL1, RASIP1, RBBP4, RBM7, ROCK1, ROCK2, RPS21, S100A1, SEPTIN2, SERPINB5, SKP1, SLC1A2, SLC34A1, SPP1, SRD5A1, STIM1, STMN2, SYNE2, SYNGR2, SYNJ2, SYT9, TAOK2, TBX2, TBX5, TECR, TFCP2L1, TH, TMEM106B, TOP2A, TP63, TP73, TRAF3, TYMS, UBE2N, UCN, UIMC1, VEGFA, XPO1, YEATS4, YTHDC2, ZMYND8

Column: NIHMS1554664-supplement-Sup_DataSet_5.xlsx-GO_MS-Unnamed_35
Caption: top of the list by performing an incremental enrichment analysis (Methods, see Supplementary Data 4–**5**)  Supplementary Data 5 Gene ontologies of brain disorder risk genes based on cMAGMA
Genes (158): ADAM15, ADCY2, ADCY7, ADIPOQ, AHCYL1, AHR, AKAP5, AQP1, ASRGL1, ATF2, ATP11B, ATP6V1E1, BMP4, CACNA2D1, CASP8, CASQ2, CCL13, CCR8, CD28, CD80, CDC37, CDC73, CHRNB2, CHRNB4, CITED2, CLASP1, COX6B1, CRIP1, CRYAB, CYGB, CYP1B1, DAP, DCTPP1, DDX21, DGCR8, DLG4, DNMT3B, EIF4E, EXOSC8, FGD5, FGF21, FOXO3, FOXP1, FRK, FSCN1, GCKR, GGT5, GIPC1, GOPC, GOSR2, GPLD1, GTF2H3, HAND1, HCST, HDAC3, HDAC4, HDAC7, HIRA, HNF4A, HOXA5, HPN, HTRA2, IARS1, IL13, IL18R1, IL1R2, INS, KCNK10, KDM2A, KDM5A, KLF2, LPO, MAPK1, MAPK14, MMP11, MMP24, MOB2, MRPS12, MT3, MTX1, MYCN, MYO9B, NAV3, NETO2, NFATC4, NIPBL, NOS1, NPPB, NPY, NSG1, NT5C2, OPRL1, OR10W1, PABPC1L, PCDHGA12, PEMT, PEX7, PIBF1, PICK1, PIK3CA, PIM1, PKM, PKP2, PPARGC1A, PPM1F, PPP1CC, PPP1R9B, PREX1, PRKAG3, PRMT8, PSME3, PTPRT, RAB22A, RAB5C, RARA, RBL1, RELA, RNLS, RRM2B, RRS1, RTN4, RYBP, RYR1, SCGB1A1, SHMT1, SHQ1, SIRT1, SLC39A14, SLC44A3, SLC5A5, SLC6A12, SLC7A7, SMAD3, SNX18, SOX9, SPPL3, SRC, SRP9, SSH1, STING1, STK11, TCTN2, TFAP4, TGFBR3, TM7SF2, TNNC2, TOX3, TRIM13, TUBGCP6, TUT7, UBE2V2, UQCC3, USP13, UTP11, XAB2, YWHAE, YWHAH, ZRANB3

Column: NIHMS1554664-supplement-Sup_DataSet_5.xlsx-GO_MS-Unnamed_36
Caption: top of the list by performing an incremental enrichment analysis (Methods, see Supplementary Data 4–**5**)  Supplementary Data 5 Gene ontologies of brain disorder risk genes based on cMAGMA
Genes (151): ADORA2A, AGBL5, ART4, AURKA, BAP1, BECN1, CACNA1D, CAMSAP3, CASP9, CCL13, CCL24, CCND2, CCR5, CD58, CD86, CENPM, CENPT, CEP164, CHMP1A, CHMP2A, CHRNA3, CHRNB2, CRH, CRKL, CYP2C9, DAG1, DLG1, DOCK1, E2F1, EFNA1, ELMO2, ENG, ESR1, FGG, FKBP1B, FN1, FOXP2, FSCN3, FZD2, GCG, GDI2, GFI1, GGT1, HAND1, HEXIM2, HEY2, HSPA8, HSPD1, ICOSLG, IL6, INHBA, IQCB1, IRS2, ITK, JAK3, KCNK1, KCNN4, KDM4D, KRT17, KRT5, LRP6, MAP3K20, MAPK6, MARS2, MEF2A, MEIS3, MFN2, MKNK2, MRPS11, MTHFR, MTRFR, MYBL2, MYBPC1, MYOCD, MYOM1, NKX3-1, NOX4, NPR1, NR1H2, NRXN2, OR5M3, P2RX3, PCDHGB6, PDE2A, PDE4B, PDS5B, PET100, PGLYRP4, PIK3CA, PIK3CG, PLEKHG3, PLN, PPARA, PPM1F, PPP1R9B, PPP2R2A, PRDX1, PRDX2, PRNP, PROC, PTBP3, PTCD2, PUM1, PXDN, QDPR, RECK, RIMS4, RNF103, RNF4, RNF8, ROR1, ROS1, RPAP2, S100B, S1PR4, SEMA3A, SERPINA1, SERPINH1, SETX, SH3BGR, SIX1, SLC27A6, SLC9A1, SNRPA, SOX10, SPAG5, SPRED1, SPRED2, STAT5B, SYT1, TAB1, TBL3, TBXT, TCF7, TICAM1, TNFAIP3, TNFRSF14, TNFSF8, TNPO1, TRAF2, TRAP1, TRIM56, TTR, TUBE1, UCHL5, WNT5A, YBX1, YIPF1, YWHAH, ZBTB1, ZC3H12A

Column: NIHMS1554664-supplement-Sup_DataSet_5.xlsx-GO_MS-Unnamed_37
Caption: top of the list by performing an incremental enrichment analysis (Methods, see Supplementary Data 4–**5**)  Supplementary Data 5 Gene ontologies of brain disorder risk genes based on cMAGMA
Genes (150): ABI3, ACTN4, ACVR1, ACVR1C, ADAMDEC1, ADORA2A, ADRA1A, ALKBH2, ANGPT2, AREG, ATF4, BIRC2, BIRC5, BMI1, BMPR2, BTBD8, C6orf89, CALCA, CAMSAP3, CAPZB, CBR3, CCR4, CCR5, CDK2, CDK5R1, CEP72, CHMP1A, CHMP2B, CORO1A, CTLA4, CYP2C8, CYP2E1, DHFR2, DIS3, DLG1, DMC1, DNMT1, DOC2A, ENPP1, ENTPD4, EPB41L4A, ERBB4, EREG, EXOSC9, EZH2, FASLG, FGA, FGD3, FLNB, FNTA, FOLR1, GATA3, GFAP, GFER, GFPT1, GHRH, GJA1, GLS, GNAT1, GNPTAB, GTSE1, HDAC11, HEBP2, HEXB, HIF1A, IDE, IL12B, INHA, ISG20, KCNA7, KCNJ3, KMO, MAP2K6, MAPRE3, MDK, MIF, MRPS25, MTMR3, MYLK2, NCBP2, NCMAP, NGF, NOC4L, NPPA, NRAP, NUMA1, OIP5, OR5J2, PARP2, PAX4, PCDHGA5, PDE6G, PECR, PET117, PLD2, POLG2, PPARGC1A, PPP1R12A, PPP3CB, PRNP, PRR5L, PSD, PSEN1, PTK2B, RAB5B, RAC1, RAD23B, RARA, RBFOX1, RCOR1, RIPK1, RPN1, SELENOS, SIRT2, SLC12A2, SLC25A1, SLC2A4, SNPH, SPTA1, SPTB, SPX, SQSTM1, SRC, SRP19, SRSF12, STAT3, STK25, STON1-GTF2A1L, SUMO1, TAB1, TBL3, TBX15, TBX20, TCFL5, TERT, TESC, TESK2, TF, TGFB1, TGFBR3, TIE1, TIGAR, TNFAIP3, TNFSF14, TRIM67, TRIOBP, UBE2E3, UNC119B, VCAM1, VGF

Column: NIHMS1554664-supplement-Sup_DataSet_5.xlsx-GO_MS-Unnamed_38
Caption: top of the list by performing an incremental enrichment analysis (Methods, see Supplementary Data 4–**5**)  Supplementary Data 5 Gene ontologies of brain disorder risk genes based on cMAGMA
Genes (146): AARSD1, ABCA7, ACVR1C, ADAM30, ADCY4, AGO2, AGT, AHR, AKAP5, AKAP9, APOE, ARID4B, ARPC1B, ARSB, ASXL1, ATCAY, ATP1A1, ATP1A3, AURKA, BLOC1S6, CA4, CABYR, CAPZB, CBLN1, CD200R1, CD69, CEP70, CH25H, CHRAC1, CHRNA2, CHRNA7, CIRBP, COX19, CREM, CRYAB, CSNK2A2, CTSK, CYP2J2, DDX1, DLG1, DLL1, DNAJB1, EIF2AK4, ELL2, ESR1, FBLL1, FDXR, FGB, FGF6, FGF8, FGFR2, FNIP2, GAD2, GATA3, GDF15, GFI1, GNAI2, GNRH2, GPR68, GPX3, GTF2F1, HAO2, HCK, HEATR3, HOXA9, ICAM1, IDE, ING2, INS, ITPK1, JAG1, JUND, KAT5, KCNJ2, KLF5, KLHL2, LARP4, LRP6, LRRC10, MAD2L2, MME, MNT, MPL, MUL1, MYO7A, MYOCD, MZF1, NCKAP1, NEDD4, NFATC1, NGF, NOC4L, NOS3, NRG1, OR5AN1, OXTR, P2RY1, PCDHGA7, PELI3, PEX10, PHF2, PIPOX, PLA2G3, PON3, POU3F2, PRKG1, PRPF8, PSEN1, PTCD3, PTK2B, PTPRC, RAB32, RAB35, RAB3GAP1, RAB5B, RASSF9, RBX1, RC3H1, RECK, RPS5, SAP30L, SEH1L, SKAP1, SLC11A2, SLC7A11, SLC8A1, SMAD3, SNAP91, SNTA1, SNW1, SOX4, SYNJ2, TBC1D12, TBX3, TEK, TIMM10B, TNFAIP3, TOP1, TRAF2, UBQLN1, USH1G, VDR, VEGFA, VPS25, WIPI1, ZMIZ1

Column: NIHMS1554664-supplement-Sup_DataSet_5.xlsx-GO_MS-Unnamed_39
Caption: top of the list by performing an incremental enrichment analysis (Methods, see Supplementary Data 4–**5**)  Supplementary Data 5 Gene ontologies of brain disorder risk genes based on cMAGMA
Genes (143): AAK1, ACADM, ADAMTS8, ADCY7, AFP, AGAP2, AKAP9, ALMS1, ANGPT2, AP3D1, APOE, AURKA, BACE2, BCL10, BIRC5, BMP4, BZW1, CACNB2, CALR, CAMK2A, CASP9, CBX1, CCL11, CCL2, CCL7, CCT8, CD109, CDC25B, CDK13, CHMP3, CKS2, CMTM6, CNOT3, CORO1C, CSNK2A2, CST3, CTCF, CTNNB1, CYP11A1, CYP2D6, CYP3A5, DENND1C, DLG4, DNAJA3, DUOX1, EDNRB, ELMO1, ENPEP, ENY2, EREG, FAM162A, FGF10, FGFR1OP2, FOLR2, FOXC1, FOXO3, FOXP1, GABRA2, GEMIN5, GFAP, GPX1, HCRTR1, HEY2, HIF1A, HRH2, ID3, INAVA, INO80, INTS11, ITGB3, JPH4, KCNN1, KDM4E, LEP, LIN28A, LMCD1, LSM10, MAP2, MAPK3, MRPL35, MYBPHL, MYH14, NCOR2, NDNF, NDST2, NOS3, NR1H2, OPTN, OR6B3, P2RX3, PCDHGA6, PCSK9, PDE2A, PHC3, PHKB, PIH1D1, POU3F1, PPM1A, PPP1CB, PPP2R5C, PSMC6, PSMF1, PTK2B, PWP2, RAC1, RAMP2, RAPGEF1, RIPK1, RIPK3, RP1L1, RYR1, SCRIB, SDR16C5, SEMG1, SHANK3, SHMT2, SHOC2, SLC1A4, SMARCB1, SMIM20, STK11, TACR3, TBX20, THADA, TIMELESS, TIMM10, TLR4, TNFSF11, TNK2, TRA2B, TRAF6, TUBA3D, UFD1, ULBP1, USP36, VGF, VPS4A, XPO1, XRN1, ZC3H12A, ZFAND2B, ZFAT, ZMYND15

Column: NIHMS1554664-supplement-Sup_DataSet_5.xlsx-GO_MS-Unnamed_40
Caption: top of the list by performing an incremental enrichment analysis (Methods, see Supplementary Data 4–**5**)  Supplementary Data 5 Gene ontologies of brain disorder risk genes based on cMAGMA
Genes (134): AHR, ALDOB, ANO6, ANPEP, ARPC3, ATG5, ATP2A1, ATP4A, AVP, B4GALT2, BAIAP2, BCL10, BLOC1S1, CACNA1A, CALCA, CAMTA2, CAV3, CBX2, CCL2, CDC14A, CDC42, CDH3, CDKN1A, CDKN2D, CHI3L1, CMA1, CORO1A, CPLANE1, CSNK1E, CSNK2A2, CXCL1, CYP19A1, CYP1A1, DHFR, DNTT, DYNLL2, ELAVL1, ERAL1, ERC1, ERRFI1, ESPNL, FERMT1, FOXP1, FRK, FSCN3, GHSR, GPAM, GREM1, GRHPR, GSAP, GTF2F1, HBB, HDAC3, HNRNPK, HOMER2, HOOK1, HSPD1, IFNG, INS-IGF2, ITGAM, KCNAB1, KCNH1, KCNN4, KHSRP, KIFAP3, KLF2, KMO, LAMA2, LAT2, LILRB2, LPIN2, LRP6, MAS1, MDGA1, METTL16, MMP20, MPL, MYH7B, NACC2, NCBP1, NCOR2, NEK2, NGF, OBSL1, OR10Q1, PARK7, PATZ1, PAX8, PCDHGA8, PFKFB2, PLPPR4, PPARG, PRKAR1B, PSMB2, PSMC1, PZP, RAB11FIP3, RAMP1, RUNX1, SALL1, SBF2, SERP1, SETD6, SHANK2, SHISA6, SIN3A, SLC22A17, SLC2A4, SMAD6, SNRNP35, SPO11, STAT1, STOML1, SYVN1, TADA3, TCF3, TCF7, TF, TMEM204, TNFRSF8, TNFSF4, TNNI3, TOMM40L, TPX2, TRAK2, TUBG1, UBE2O, UTP14C, VEGFA, WDR1, WNT7A, YTHDC1, YY1, ZNHIT1

Column: NIHMS1554664-supplement-Sup_DataSet_5.xlsx-GO_MS-Unnamed_41
Caption: top of the list by performing an incremental enrichment analysis (Methods, see Supplementary Data 4–**5**)  Supplementary Data 5 Gene ontologies of brain disorder risk genes based on cMAGMA
Genes (134): ABCG5, ACAT2, ACTN1, ACTN4, AGAP2, AGO2, ANGPTL8, ANKRD17, APAF1, ARID5A, ASPH, ASPM, ATP6V1G1, BRMS1, C10orf90, CA4, CASP3, CASP8, CAV3, CCL8, CCNT1, CCT3, CD2, CENPT, CHMP2B, CLEC4A, CLK4, CLN3, CNGA1, CNR2, CNTRL, COL1A1, CORO2A, CPPED1, CYP1A2, CYP1B1, CYP2C18, DAP3, DLL4, DNM3, DOC2A, DPYSL3, ELL3, EPO, ERRFI1, EXOC1, F2, FASN, FGF1, FOS, GATA2, GATA3, GFAP, GHRH, GNA12, HAX1, HIF1A, HP, HPN, HRC, HSP90AB1, HSPD1, HTR1A, IFT54, INHBA, INPPL1, IRF3, KAT2A, KIF22, KRT84, LAPTM4A, LIF, LIN7B, LRP2, MAP4K4, MAPK3, MEF2D, MEIS3, MMP27, MSH4, MTX2, MYH14, NADSYN1, NDST1, NEDD9, NEFM, NF1, NFATC4, NOS1, NSFL1C, OR5AK2, P2RX1, PARD6A, PCDHGA10, PCID2, PEX13, PNPT1, PPIE, PREX1, PRKAA1, PRLH, PSMC3, PTPRN2, RNF152, RNPC3, RPL18, RPL6, RPS26, RXFP2, SEC24B, SEL1L, SEM1, SFRP1, SLC17A5, SLC8A2, SMARCB1, SORL1, SPAG5, SREBF1, ST20-MTHFS, STX6, SUZ12, TAOK2, TARDBP, THBS1, TNFAIP3, TNFSF9, VAV3, VILL, VNN1, VPS4B, WBP2, XBP1, ZFPM2

Column: NIHMS1554664-supplement-Sup_DataSet_5.xlsx-GO_MS-Unnamed_42
Caption: top of the list by performing an incremental enrichment analysis (Methods, see Supplementary Data 4–**5**)  Supplementary Data 5 Gene ontologies of brain disorder risk genes based on cMAGMA
Genes (129): ABCC1, ABCG8, ACER2, ACTR5, ADCY3, AKR1C3, AQP3, ARIH2, BCL2L2, BGLAP, BIRC5, C1QL1, CAMSAP3, CASP9, CBL, CCL13, CCND2, CD40, CDKN2D, CHCHD4, CHI3L1, CLTA, CLU, CNN2, CTCF, CTTN, CYP2C9, CYP4B1, DBP, DERL1, DHCR7, DNM2, DPYSL3, ELL3, EPHX2, EPO, ERBB4, ERCC2, ESYT2, EVC, EYA1, EYA2, FYCO1, GABRA2, GATA6, GIPC1, GRIK5, HEXIM1, HEY2, HNRNPD, HYAL2, ICE2, IL2RA, IL7R, ILK, INS, ITK, KCNN1, KGD4, LGALS1, LIG4, LRRTM3, MACF1, MARK2, MC3R, MFN2, MMP13, MYBPC3, NFATC2, NHLH2, OAZ2, ODAM, OLFM2, OR5M8, PARK7, PCDH15, PCDHGA11, PCGF5, PFKFB2, PGR, PKD2, PLCH2, PNPT1, PPARGC1A, PRDM1, PRKD1, PRMT5, PSMG2, PTK2B, PTPRH, RARA, RERG, RNF114, RPLP0, RPS6KA2, RPS6KB1, RYR3, SH3GLB1, SHANK3, SIRT1, SLC6A4, SLC8A1, SLC9A1, SMARCD2, SMARCE1, SRC, SRR, STUB1, SYTL3, TCOF1, TCTN3, TLR4, TMEM127, TMEM231, TNIP1, TRAF2, TRIB2, TRPM4, TUBB2A, TUBB4A, USF1, VAV1, VNN1, VNN2, VPS35, WBP11, WNT5A, XRN1, ZFP36

Column: NIHMS1554664-supplement-Sup_DataSet_5.xlsx-GO_MS-Unnamed_43
Caption: top of the list by performing an incremental enrichment analysis (Methods, see Supplementary Data 4–**5**)  Supplementary Data 5 Gene ontologies of brain disorder risk genes based on cMAGMA
Genes (124): ABAT, ACSBG1, ACTR3, ADAMTS14, ADORA2A, AFMID, AGBL5, AHNAK2, ALDH3A1, ARAP1, ATP2B4, AVP, BECN1, CACNA1A, CAT, CBX6, CCDC91, CCL24, CCND3, CCNT1, CD80, CEP89, CHERP, CNOT6L, CNTN3, COL1A1, COX17, CX3CR1, CYP2C8, CYP39A1, DAZL, DDAH1, DLG4, EDF1, EDNRB, EPS15, EXD1, FGF6, FOXF1, FPGT-TNNI3K, FSHB, GIPC1, GLI1, GRHL2, GRIA4, GRPEL2, HAX1, HDAC4, HIF1A, ICAM1, IL13, IL5, JUN, KAT2A, KDF1, KDM5A, KLF2, LHCGR, LNX1, MAP1B, MAPT, MEN1, MOB4, MRPL44, MTHFR, MTMR9, MXI1, MYO3B, MYOD1, NACA, NCOA2, NCOA6, NDRG4, NDUFB4, NPHP1, NRG1, OR8D4, PAIP2, PCBP4, PCDHGB2, PKD2, PKD2L1, PLXNA1, POU6F2, PPP1R9B, PRRT2, PSENEN, PSMA1, PTPN22, PTPRC, PTPRS, PYY, RAB27A, RALGPS1, RASAL1, RDX, RXFP2, SFRP1, SFRP2, SH3GLB1, SLC34A2, SLC36A1, SLC6A5, SMARCE1, SOX4, SPAG6, TAF1C, TBC1D5, TBX3, TFEC, THRA, TLE2, TNFAIP3, TNNT3, TOMM40, TRIOBP, TUBGCP4, TXK, UBE2N, VASH1, WASHC4, XBP1, ZBTB7B, ZC3H12A

Column: NIHMS1554664-supplement-Sup_DataSet_5.xlsx-GO_MS-Unnamed_44
Caption: top of the list by performing an incremental enrichment analysis (Methods, see Supplementary Data 4–**5**)  Supplementary Data 5 Gene ontologies of brain disorder risk genes based on cMAGMA
Genes (124): ACTR2, ACVR1, ACY1, ADCY10, ADCY7, ADRM1, AFAP1L2, AFMID, AGTR1, ANKRD54, APC2, AREG, ATG2B, B9D2, BCAS3, BECN1, BMAL1, BTBD10, CASP3, CCL25, CCNB1, CCNT1, CD2, CDC6, CHD4, CHMP5, CHRNB2, CORO1A, CTNNA2, CXCR4, CYP17A1, DENND4C, DLL1, DNAAF4, DPYD, DUSP12, DUSP22, DYNC1I2, EFEMP1, EGR2, EIF2S1, ENPEP, EZR, FFAR1, FGF1, FZD1, GALR3, GNA13, GPR65, GRIK5, GRIN3B, HAVCR2, HDAC5, HEY2, HOXA5, IL12A, KCNA1, KDM4C, KIF3C, KPNB1, KRAS, LRP6, LRRK2, LYN, MAPK1, MBD3, MEF2A, MFHAS1, MLLT1, MRPS9, MYBPH, MYH1, MYOCD, NCOA1, NDC1, NFATC4, NGF, NLGN1, NSF, OIP5, OR8H1, PABPC4, PARP10, PARVB, PCDHGB4, PCGF3, PEX2, PIK3CA, PLA2G12A, PLA2G4C, PLD2, PPP1R9B, PPP2CB, PPP3CB, PRKAB2, PRKACA, PRRT2, PSMA1, PTPN13, RALGDS, RBM22, RP1, RTN4IP1, RYR1, SEMA3A, SFN, SFRP5, SLC39A5, SMAP1, SNRNP70, SUOX, TAL1, TBX2, TDRKH, TICAM1, TMEM67, TRAF3, TRPS1, TSG101, TXN2, UBE2D1, VPS36, WNT7A, ZFPM1

Column: NIHMS1554664-supplement-Sup_DataSet_5.xlsx-GO_MS-Unnamed_45
Caption: top of the list by performing an incremental enrichment analysis (Methods, see Supplementary Data 4–**5**)  Supplementary Data 5 Gene ontologies of brain disorder risk genes based on cMAGMA
Genes (122): ACACB, ACADS, ACTL6B, ADAMTS17, ADCYAP1, ADD1, ADRM1, AKR1C2, ALOX15B, APOE, APP, ARHGAP1, ARHGEF18, ASPDH, ATG14, ATP10A, BCL2L11, BCL6, BECN1, BRF2, CAPRIN1, CCDC88A, CCL20, CCT2, CD200R1, CD48, CEP250, CHFR, CLASP1, CORIN, CYP11A1, DACT1, DDB2, DDX5, EDNRB, EIF4ENIF1, ERCC2, ETS1, EXOSC2, FGB, FOXH1, FRS3, FSHB, FXYD1, GATA3, GATA4, GATA6, GCDH, GNAL, HDAC2, HIF1A, HNRNPC, IL12B, IL13, INPP5K, JAK2, KCNC3, LDLR, MAP2, MAP3K4, MAP3K7, MAPK6, MAPRE3, MARK2, MEOX2, METTL16, MPDZ, MRPL47, MSH2, MSX2, MT4, MTDH, MTFR1, MTOR, MYBL2, MYBPC3, MYH3, MYOG, NLGN1, OR8K5, PARK7, PCDHGB7, PDE1B, PDF, PFN1, PLAU, PPARGC1A, PRELID3A, PRKAA1, PSMC3, PSME3, PTH1R, PTK2B, PTPRN2, PTPRS, RAF1, RAPGEF2, RHOA, RTN4, SERPINA12, SETD3, SFRP1, SHBG, SLC12A7, SPRED2, SRRT, SSH1, STAM, SULT1A1, SUPT6H, TEAD2, TOB1, TOMM20, TOR1AIP1, TPM1, TRPM4, TTC28, UBE2E2, WIPI1, WNT5A, XBP1, YBX3

Column: NIHMS1554664-supplement-Sup_DataSet_5.xlsx-GO_MS-Unnamed_46
Caption: top of the list by performing an incremental enrichment analysis (Methods, see Supplementary Data 4–**5**)  Supplementary Data 5 Gene ontologies of brain disorder risk genes based on cMAGMA
Genes (117): ABHD17B, ADCYAP1, AHR, AIP, ANK2, ANO1, APC2, APOE, BMPR1A, BRCA2, C6orf89, CCNB1, CD28, CDC42, CHD4, CHI3L1, CHMP2A, CORIN, CRYZL1, CYP1A1, CYP2U1, DAZL, DBH, DCAF1, DHRS3, DNAJC13, DOCK9, DRD3, DROSHA, DSC2, EIF2AK4, ELP3, ERCC2, ERCC5, EREG, ERH, FBXO7, FBXW11, FGF12, FGFR1, FGFR3, FLT3, FOXP1, FRG1, GATA3, GDF3, HDAC1, HNF4A, IGSF21, ITPR2, JADE1, KCNIP3, KIF22, KL, KPTN, LDB1, LPIN1, LRRC4B, MALT1, MAP2K2, MAPK1, MAS1, MAST2, MEF2A, MRPL50, MRPS34, MYH1, NKX3-1, NOTCH1, NUDT21, OR8H3, P2RX3, PCDHGB1, PIH1D1, PINK1, PLPPR2, PLXNC1, PON3, PPIB, PPP1R9B, PRKN, RAB3IP, RALB, RANBP1, RASGEF1B, RC3H1, RNF2, RUFY1, SEMA3C, SF3B2, SF3B4, SHANK2, SLC7A10, SMAD3, SNAP47, SNX13, SOCS1, SOD1, SPAG4, SRP72, STK10, SULT1A2, SYT9, TCF7L2, TCFL5, TGFB1, TMED2, TOE1, TPM1, TRAF2, TRPA1, TSHR, UBQLN1, UQCRC2, WBP11, WNT6, ZC3H12A

Column: NIHMS1554664-supplement-Sup_DataSet_5.xlsx-GO_MS-Unnamed_47
Caption: top of the list by performing an incremental enrichment analysis (Methods, see Supplementary Data 4–**5**)  Supplementary Data 5 Gene ontologies of brain disorder risk genes based on cMAGMA
Genes (112): ACTL7B, ADAMTS18, AGO1, ALPK1, APP, BMP4, CACNA1A, CALB1, CAT, CAV2, CBFA2T3, CD160, CDK7, CELSR1, CHMP1A, CNTN4, COL1A1, CPEB3, CRH, CYP1A2, CYP3A4, DAGLB, DERL2, DHFR, DLG4, DNM2, EBF3, ECPAS, EDAR, EDN1, ERCC2, EREG, FUS, GATA4, GNRH1, GPR161, HCLS1, HEYL, HIF3A, HSD17B2, HUS1, HYAL1, IL18, IL5, INS, KCNJ1, KCNJ13, KDM3A, KDM5B, KIF3B, KLF2, KLF5, KLHL22, METTL21A, MPL, MRPL15, MYH3, MYOCD, NKX3-1, NME8, NR0B2, NR1H2, NTS, NTSR1, OR8H2, PABPC1, PANX1, PCDHGA3, PEX19, PHB1, PIK3CD, PKD2, PLPPR3, PON2, PPARG, PPP1R15A, PPP2R1A, PSMD11, PTGES3, RAB11FIP5, RAB3GAP1, RAC1, RAMP2, REL, RELA, RNF8, RUNX1T1, SCG5, SLC12A5, SLC2A4, SMAD3, SNX5, SPA17, STX4, SYT12, TANK, TCF3, TELO2, TFRC, TGFB1, TIAM2, TIMM22, TLE4, TRAF2, TSG101, TUBA4A, USP8, VPS35, ZEB1, ZFP36L1, ZFP36L2, ZFP91

Column: NIHMS1554664-supplement-Sup_DataSet_5.xlsx-GO_MS-Unnamed_48
Caption: top of the list by performing an incremental enrichment analysis (Methods, see Supplementary Data 4–**5**)  Supplementary Data 5 Gene ontologies of brain disorder risk genes based on cMAGMA
Genes (113): ACAP1, ACTR8, ADD2, ADM, AKAP9, AMN, ANGPT1, ANK2, APOE, APP, ASF1B, ATF2, ATP8A1, BCL6, BECN1, BIN1, BIRC2, BPHL, BRAT1, CAMTA2, CAV1, CCN1, CCNH, CD3D, CDC42, CDC73, CDK9, CHAF1A, CHMP4B, CIRBP, CNOT8, CORO1C, CPLX2, CRADD, CRH, CRYAB, CTCF, CYP3A7, CYP4B1, DDX20, DHX32, DLG1, DNM1L, DNMT1, DRC9, EDF1, EN1, FGF20, FXYD5, GNAZ, GP1BA, GRP, HCK, INA, ITGB1BP1, KCNMA1, LDLR, MAP2K2, MAP3K13, MAPK15, MRPL24, MYC, NANOS2, NCBP2, NDFIP1, NDUFA13, NEURL1, NPEPPS, NPPA, NTS, NUGGC, OCIAD1, OPRM1, OR5AS1, PARP6, PCDHGA9, PDGFB, PHACTR3, PHB1, PIH1D1, PITX2, PNPLA8, PON3, PSMB7, PTBP2, PTGR1, RAMP1, RASGRP1, RASSF2, RBSN, RIPK1, SCARB2, SCTR, SERPINB13, SHC3, SLC39A14, SLC9A2, SOS1, SRCAP, SYTL3, TBX21, TCF21, TCF7L2, TFAP2C, TIMM29, TLR4, TMIGD3, TREH, TRIB2, TRPM4, TSHB, WIPI1, WWP2

Column: NIHMS1554664-supplement-Sup_DataSet_5.xlsx-GO_MS-Unnamed_49
Caption: top of the list by performing an incremental enrichment analysis (Methods, see Supplementary Data 4–**5**)  Supplementary Data 5 Gene ontologies of brain disorder risk genes based on cMAGMA
Genes (111): ABITRAM, ADAMTS10, ADH5, AHSP, AJUBA, ANK3, APOC1, APOE, ARPC3, ASPN, ATXN1, BCL2L10, BCR, BRCA2, BTG2, CA4, CAMK2G, CASP3, CCN3, CCNH, CD27, CD28, CD86, CHRM3, COL12A1, CSNK2A2, CYLD, CYP11B1, CYP39A1, DMPK, ELK3, ERCC5, ERRFI1, FGF18, FOLR1, FSCN1, GALNT3, GATA3, GHR, GLUL, GPHA2, GRP, GRWD1, GTPBP1, HAND2, HCN4, HES5, ICAM1, ITPKA, KAT2B, KATNAL1, KCNC4, KIF9, LAMP1, LMO4, LRRTM2, MAP3K10, MAPKAPK3, MARK3, MRPL9, NCBP1, NKD2, NLGN1, NOS3, NUDC, OR6B2, P2RX1, PAX2, PCDHGB3, PDCD4, PDCD7, PDLIM1, PHF13, PIWIL2, PKD2, PPARG, PPOX, PRKAA1, PRKACA, PRMT5, PSMB6, PTGIS, PTH, PTPN4, PTPRZ1, RERE, ROPN1, RPL31, SALL1, SCGB1A1, SH3BGR, SLC25A22, SLC8A2, SMARCD3, SNX9, SOX7, SP2, SPARC, STC1, STUB1, SYT6, TECTB, TGFB1, TP73, TRADD, TSG101, TTBK2, TYRP1, UBE2V1, VPS25, VPS37B
